Paper: PMC12618097
Source: Rummagene, which extracts columns of genes from supplementary tables. Genes are given as human symbols even where the study used another organism, and not in the table's order.

Column: ABPID9-000009-040901_1.nxml-TABLE_I-Protein
Genes (6): FGF18, FGF2, FGF10, CXCL8, FGF1, HGF
